Paper: PMC10797151
Source: Rummagene, which extracts columns of genes from supplementary tables. Genes are given as human symbols even where the study used another organism, and not in the table's order.

Column: main.nxml-Table_1-Unnamed_0
Genes (40): HPGD LGR5 IQGAP2 RAB26 KRT16 SP5 CRYAB MT1G GLDN SLC39A10 LRRC45 PLA2R1 CCL20 CXCL1 BPIFC ARC CXCL3 VANGL2 SPRR2D SEMA7A SERF1A TNFSF10 SORBS2 TNFAIP3 SEMA3A CXCL8 C21orf58 HSPA1B GEM ANGPTL4 BHLHA15 HSPA1A CXCL2 HSPA6 UPP1 MGAM2 KLRC3 SYT8 NYNRIN CFAP144
